Paper: PMC11488580 (part 2 of 2)
Gene lists read by software from the paper's tables and supplementary files (Rummagene). Names were converted to human gene symbols, whatever the organism studied; row order is not kept.

Column: ijbsv20p5027s2.xlsx-Table_S12-Table_S12_DEGs_for_recipient-derived_fibroblasts_from_kidney_allograft_Malone_et_al
Genes (1829): A2M, AASDHPPT, ABCA10, ABCA6, ABCA9, ABCC2, ABCC5, ABCE1, ABHD12, ABHD14B, ABI1, ABI3BP, ABITRAM, ABL2, ABRAXAS1, ACAA2, ACACA, ACBD6, ACE, ACKR3, ACOX1, ACSL1, ACTR3C, ADAM12, ADAM9, ADAMTS10, ADAMTS15, ADAMTS2, ADAMTS3, ADAMTSL1, ADAMTSL4, ADD3, ADGRD1, ADGRG7, ADH1C, ADIPOR1, ADIPOR2, ADSS2, AFDN, AGGF1, AGPAT2, AGPAT5, AHI1, AHNAK, AHR, AIF1L, AK2, AK6, AKAP12, AKAP13, AKR1C1, AKR1E2, AKT1, ALDH18A1, ALDH1L2, ALDH9A1, ALG3, ALG5, ALG6, ALKBH4, ALKBH5, ALPL, AMZ2, ANGEL2, ANGPTL1, ANGPTL4, ANK2, ANK3, ANKFN1, ANKFY1, ANKRA2, ANKRD17, ANKRD26, ANKRD28, ANKRD36, ANKRD37, ANKRD49, ANKRD50, ANKS6, ANTXR1, ANXA1, AP3B1, APH1A, APOD, ARF1, ARFIP2, ARGLU1, ARHGAP10, ARHGAP21, ARHGAP26, ARHGAP28, ARHGEF3, ARHGEF37, ARHGEF4, ARID2, ARID4A, ARID4B, ARID5B, ARL13B, ARL14EP, ARL5A, ARMC1, ARMC6, ARMC9, ARMCX5, ARPC1B, ARPIN, ARRDC4, ASCC3, ASPH, ASPN, ASTN2, ATG14, ATG4A, ATG7, ATIC, ATL1, ATM, ATP10A, ATP2B4, ATP5F1C, ATP5F1E, ATP5MF, ATP6V1D, ATXN1L, ATXN7, AZI2, B2M, B3GALNT2, B4GALT4, BABAM2, BACE2, BASP1, BAZ1B, BBS2, BCAT1, BCCIP, BCL2L13, BCLAF1, BET1L, BFAR, BICC1, BIN3, BLTP2, BMERB1, BMP1, BMPR1A, BNC2, BNIP1, BNIP3, BOC, BOD1L1, BORCS5, BPTF, BRAT1, BRMS1L, BRWD1, BSDC1, BST2, BTF3, BZW2, C10orf88, C11orf24, C12orf75, C15orf40, C15orf61, C1QTNF3, C1RL, C1orf122, C1orf21, C1orf216, C1orf52, C3, C4orf33, C5orf63, C6orf163, C7, C8orf76, C9orf50, CA13, CACNA1G, CACNA2D1, CACTIN, CADPS2, CALCOCO2, CALD1, CALM2, CALU, CAMK1D, CAMK2D, CAMKK1, CAND1, CAPN15, CAPN7, CARD6, CARF, CASP1, CATSPER2, CAV1, CBLB, CBR4, CBX3, CC2D1A, CCAR1, CCDC125, CCDC137, CCDC14, CCDC144A, CCDC186, CCDC28A, CCDC66, CCDC8, CCDC80, CCDC90B, CCDC91, CCDC97, CCER2, CCL21, CCM2, CCN1, CCN4, CCN5, CCNC, CCNG1, CCNI, CCT6A, CD109, CD248, CD276, CD34, CD55, CD99, CD99L2, CDADC1, CDAN1, CDC16, CDC25B, CDC37L1, CDC40, CDC42BPA, CDC50A, CDH11, CDK12, CDK17, CDK2AP2, CDK7, CDO1, CELF2, CEMIP, CENPE, CENPW, CEP120, CEP15, CEP170, CEP350, CEP44, CEP68, CEP89, CEPT1, CERCAM, CFAP53, CFD, CFL1, CHCHD3, CHD8, CHIC1, CHL1, CHMP1A, CHMP2B, CHP1, CHPF2, CHRDL1, CILP, CILP2, CIRSR, CITED2, CLCN3, CLDN11, CLEC3B, CLK1, CLMP, CLN5, CLNS1A, CLPX, CLTC, CMBL, CMKLR1, CMTM3, CMTM8, CNIH1, CNOT3, CNOT7, CNRIP1, CNST, COA5, COG6, COL12A1, COL14A1, COL1A1, COL1A2, COL3A1, COL5A1, COL5A2, COL6A1, COL6A3, COLEC12, COMMD4, COMP, COPB1, COPRS, COPS2, COPS6, COPZ1, CPLANE1, CPSF6, CPSF7, CPXM1, CPZ, CRABP2, CREB3L1, CREBZF, CRIP2, CRISPLD2, CRTAP, CRYGN, CSE1L, CSKMT, CSNK1G2, CST3, CSTF2T, CSTPP1, CTCF, CTHRC1, CTR9, CTSB, CTSC, CTSK, CTSS, CTTN, CTU1, CUEDC2, CUL2, CUL5, CUL9, CUTC, CWC22, CXCL14, CYB561A3, CYB561D2, CYTH3, CZIB, DAD1, DAGLB, DAP3, DAPK1, DAPK3, DBNL, DCAF1, DCAF16, DCAKD, DCLK1, DCLRE1B, DCLRE1C, DCN, DCP2, DCTN5, DCUN1D5, DDB1, DDIT4, DDX11, DDX17, DDX21, DDX39B, DDX52, DDX55, DDX60L, DEMA1, DEPDC1B, DERA, DGCR8, DHRS12, DHRS7B, DHX29, DIABLO, DICER1, DIDO1, DIMT1, DIP2A, DIP2B, DIS3L2, DISP1, DLC1, DLD, DMXL1, DNAAF11, DNAH14, DNAJB11, DNAJB14, DNAJC2, DNAL4, DNASE1L1, DNHD1, DNLZ, DNPEP, DOCK10, DOCK7, DOLK, DOP1A, DPEP1, DPH3, DPM2, DPT, DPYD, DPYSL3, DRC10, DRG1, DSE, DST, DTD2, DTNA, DTWD1, DTX1, DTX3L, DUSP1, DUSP11, DUSP18, DYNC2I1, DYRK2, DZIP1L, EBF2, EBPL, ECM2, ECRG4, EDA2R, EDC3, EDEM3, EDN1, EEA1, EEF1A1, EEF1G, EFEMP1, EFR3A, EFTUD2, EHBP1, EIF1AD, EIF2AK1, EIF2B2, EIF3E, EIF3I, EIF3L, EIF3M, EIF4B, EIF4G1, EIF4G2, EIF4G3, EIF5, EIF5B, ELF1, ELK1, ELMO1, ELMOD3, ELN, ELOA, ELP1, ELP4, EMC10, EMCN, EMILIN2, EML3, EML4, EMP1, EMSY, ENAH, ENC1, EP300, EP400, EPB41L3, EPC1, EPM2A, EPN2, EPRS1, EPS15, ERCC5, ERCC6, ERGIC2, ERV3-1, ESPNL, ETV7, EVA1B, EVA1C, EVC2, EXOC1, EXOC5, EXOC7, EXOC8, EYA2, F3, FADD, FAF2, FAHD1, FAM110D, FAM111A, FAM135A, FAM13A, FAM180A, FAM20A, FAM216A, FAM220A, FAM53A, FAM8A1, FAM91A1, FAP, FARS2, FARSB, FASTKD2, FASTKD4, FASTKD5, FAT1, FAXDC2, FBLN2, FBLN7, FBN1, FBN2, FBXL20, FBXL4, FBXO10, FBXO17, FBXO22, FBXO31, FBXO32, FBXO42, FBXW2, FCGR3A, FECH, FER, FERRY3, FGD4, FGF7, FGFR1, FHIP2B, FIGNL1, FJX1, FKBP10, FKBP14, FKBP3, FKBP5, FKBP9, FLNC, FLYWCH2, FMNL2, FN1, FNBP1, FNBP4, FNDC4, FNIP1, FNTA, FOS, FOXK1, FOXO3, FOXP1, FOXP2, FRA10AC1, FRG1, FRMD6, FRRS1, FRS2, FTCDNL1, FUBP3, FUCA2, FUS, FXN, FZD1, FZD4, GAA, GAK, GALNT11, GALNT13, GALNT2, GALT, GANC, GAS1, GAS6, GAS7, GCAT, GCC2, GCFC2, GCNT1, GDI2, GEM, GGACT, GGNBP2, GGT5, GLCE, GLG1, GLIPR1, GLIPR2, GLIS3, GLMN, GLRX3, GLS, GLTP, GLUD1, GLUL, GMPS, GNA12, GNL3L, GNPAT, GNS, GOLGA4, GOLGA5, GOLGA7, GOLGA8N, GOLGB1, GON7, GORASP2, GOSR1, GPAM, GPAT2, GPATCH2, GPC6, GPCPD1, GPHRA, GPN1, GPNMB, GPR137, GPS1, GPX3, GRAMD1C, GRIK5, GRSF1, GSC, GSR, GTF2A2, GTF2F1, GTF2IRD2B, GTF3C3, GTPBP10, GXYLT2, GYG1, GYPE, H1-10, H6PD, HACD2, HADHA, HADHB, HARBI1, HAUS1, HBA2, HCAR1, HDAC3, HDIP1, HDLBP, HEATR1, HEBP1, HECA, HECTD1, HECTD3, HECTD4, HELB, HELQ, HEMK1, HERC4, HIGD2A, HIKESHI, HILPDA, HLA-C, HLX, HM13, HMCN1, HMGA2, HMGB2, HMGCR, HMGN4, HNRNPA0, HNRNPA1L3, HNRNPF, HOOK2, HOOK3, HOXA3, HOXA6, HPS5, HPSE, HS2ST1, HSD17B12, HSD17B7, HSP90B1, HSPA12B, HSPB1, HSPB6, HSPBP1, HSPG2, HSPH1, HTRA1, HTRA3, HYCC1, IARS1, IARS2, IBTK, ICA1L, ICE2, IER2, IER5, IFI16, IFI27, IFI27L1, IFITM1, IFITM2, IFITM3, IFNAR1, IFNGR1, IFT122, IFT140, IGDCC4, IGF1, IGFBP6, IGFBP7, IKBIP, IL11RA, IL1R1, IL33R, IMPACT, INCENP, INPP1, INTS8, INVS, IQCB1, IQSEC1, IRAK1BP1, IRAK3, IRAK4, IREB2, ISLR, ISM1, ITFG2, ITGA1, ITGAE, ITGAV, ITGB1, ITGB1BP1, IVD, JADE1, JAK1, JMJD1C, JUN, JUNB, KATNAL1, KBTBD3, KCNE4, KCNH7, KCNMB3, KCNQ4, KCNS2, KCTD5, KCTD7, KDELR1, KDELR3, KDM3A, KDM4C, KDM5B, KDM5C, KHSRP, KIAA2012, KIDINS220, KIF2A, KIFAP3, KIZ, KLF13, KLF6, KLF7, KMT2C, KRABD2, KRIT1, KXD1, LAMA2, LAMA4, LAMB1, LAMC1, LATS1, LBH, LCLAT1, LDAF1, LDHA, LDHB, LHFPL6, LIG4, LIMA1, LIN37, LMBR1, LMO3, LMO7, LOC102724023, LONRF2, LOX, LOXL1, LPCAT4, LRMDA, LRP1, LRP11, LRP12, LRP6, LRRC14, LRRC15, LRRC27, LRRC37A2, LRRC41, LRRC58, LRRK1, LRRN2, LRRN3, LSAMP, LSG1, LSM5, LSM6, LSP1, LTAP1, LTB4R2, LTBP2, LTBP4, LTF, LTO1, LTV1, LUC7L, LUC7L2, LURAP1L, LXN, LYPD6, LYPLA1, LYPLAL1, LYSMD3, LYST, MACROH2A2, MAF, MAGOHB, MAMSTR, MAN1A1, MANBA, MAP1S, MAP2K4, MAP2K7, MAP3K7, MAP3K7CL, MAP3K8, MAP4K4, MAP9, MAPK13, MAPK14, MAPK8IP3, MARCKSL1, MASP1, MBIP, MBNL1, MCAT, MCL1, MCM8, MCMBP, MCTS1, MCUB, MCUR1, MDFI, MDK, MDM4, MDN1, MED1, MED13L, MED14, MED4, MED9, MEDAG, MEF2A, MEOX2, MESD, MEST, METAP1, METTL13, METTL23, MFAP2, MFAP3, MFAP5, MFN1, MFSD1, MGAT4B, MGST1, MIA3, MIF, MIGA1, MIIP, MIOS, MIS18BP1, MKRN2, MLEC, MLH3, MLLT3, MMP11, MMP14, MMP16, MMP2, MMP23B, MN1, MOB1A, MORC4, MOSPD2, MPC1, MPHOSPH8, MPZL1, MR1, MRGPRF, MRNIP, MRPL17, MRPL18, MRPL39, MRPL45, MRPL46, MRPL9, MRPS24, MRPS28, MS4A7, MSH5, MSH6, MSTO1, MT-ATP8, MT-CO2, MT-ND3, MT1X, MTAP, MTG1, MTHFR, MTHFS, MTMR2, MTR, MTRES1, MTRF1L, MTX2, MVB12B, MXRA5, MYCBP2, MYD88, MYL6B, MYL9, MYO19, MYO5A, MYO9B, MYOF, MYSM1, N4BP2L2, NAA15, NAA25, NAA35, NAA60, NABP1, NANP, NASP, NAT9, NAV1, NAV3, NBDY, NBEAL1, NBPF1, NBPF15, NBPF26, NBPF9, NCAPG, NCK2, NCOA1, NCOA5, NDC1, NDFIP2, NDST2, NDUFB7, NDUFS4, NDUFV1, NEDD9, NEK11, NENF, NET1, NFE2L2, NFIB, NFIC, NFIX, NFKBIL1, NFYB, NGFR, NHLRC3, NHSL1, NHSL2, NID2, NIFK, NINJ2, NIPBL, NIT2, NKTR, NLE1, NLGN4X, NLK, NLN, NME7, NNMT, NOC3L, NOL8, NOP16, NOX4, NPIPA1, NPM1, NPRL3, NPY1R, NR1D1, NR1H2, NR2F2, NRBF2, NRDC, NREP, NRIP1, NRM, NSD1, NSD3, NSF, NSUN4, NSUN6, NT5E, NUBPL, NUDCD2, NUP155, NUP205, NUP62, NUP88, NUS1, NUTF2, NVL, OAF, OAT, OBI1, OBSL1, OCIAD1, OCRL, ODF2L, ODR4, OGN, OLFML2B, OMD, ORC5, OSBPL1A, OSMR, OSR1, OSTC, OXA1L, OXCT1, OXSR1, P3H4, P4HA1, PAAF1, PABPC1, PAGR1, PAIP1, PAM, PARM1, PARP1, PCBP3, PCCA, PCDHGB5, PCGF6, PCM1, PCMT1, PCMTD1, PDCD1LG2, PDCD6IP, PDE1A, PDGFD, PDGFRL, PDK4, PDPN, PDRG1, PDS5A, PDXDC1, PEA15, PEAK1, PEX10, PEX14, PEX2, PEX3, PFAS, PFDN4, PFDN6, PGAM1, PGM1, PGM3, PGS1, PHF11, PHF20, PHF20L1, PHF3, PHF6, PHF7, PHGDH, PHLDB2, PHOSPHO2, PHPT1, PHRF1, PHTF1, PHYKPL, PI15, PI16, PIAS1, PIBF1, PIGC, PIGF, PIGG, PIGZ, PIK3R1, PIP5K1C, PISD, PKP2, PLA2G2A, PLA2R1, PLAGL1, PLAGL2, PLBD2, PLCE1, PLCXD1, PLD2, PLEKHH2, PLEKHH3, PLEKHM1, PLIN2, PLIN3, PLK2, PLPP1, PLPP3, PLPPR4, PLRG1, PLS3, PLXNC1, PNISR, PNN, PODN, POLA1, POLE2, POLE3, POLR1B, POLR1C, POLR1D, POLR3A, POLR3D, POLR3H, POMGNT2, POP1, PPARD, PPDPF, PPFIA2, PPIF, PPIL2, PPIP5K2, PPP1R12B, PPP1R14A, PPP1R1B, PPP1R3D, PPP1R3E, PPP2R2A, PPP2R3C, PPP4R1, PPP4R2, PRCC, PRDM15, PRDM5, PRDX3, PRG4, PRICKLE1, PRICKLE2, PRICKLE3, PRKAG1, PRKD1, PRKDC, PRMT3, PRMT9, PROCR, PRPF4, PRPF40A, PRPS1, PRRX1, PRXL2C, PSEN2, PSMA2, PSMA3, PSMD7, PSPC1, PTAFR, PTCD2, PTGFR, PTGFRN, PTGIS, PTGS1, PTK2, PTK2B, PTN, PTOV1, PTPN12, PTPN13, PTPN18, PTPRF, PTS, PTX3, PUM3, PUS7, PUS7L, PWP1, PYCR3, PYROXD1, QPRT, QSER1, QSOX2, QTMAN, R3HDM1, RAB13, RAB9A, RABEP1, RABL2A, RAD18, RAD50, RAD52, RALGAPA1, RAMP2, RANBP2, RAP1GDS1, RARRES1, RASA1, RASA3, RASL11B, RASSF4, RAVER1, RBBP8, RBFA, RBFOX2, RBIS, RBM15, RBM25, RBM28, RBM5, RBM6, RBM7, RBPJ, RCAN1, RCC1, RCOR1, RECK, REEP5, RELCH, RESF1, REV3L, REXO2, RFC1, RFC4, RFX5, RGMA, RGMB, RGP1, RGPD8, RGS10, RGS17, RHBDD3, RHOBTB3, RHOT2, RIC8B, RICTOR, RIF1, RILPL2, RIMOC1, RIOK3, RIOX2, RIPOR2, RMND1, RNASE4, RNASEH2B, RNF121, RNF125, RNF146, RNF149, RNF180, RNF24, RNF34, RNF7, RNFT1, RNGTT, RNMT, RO60, ROBO1, ROCK1, ROR1, RPAP2, RPIA, RPL22L1, RPL26L1, RPL7, RPL7A, RPL9, RPLP0, RPN1, RPRD2, RPS2, RPS26, RPS27, RPS27A, RPS3A, RPS4Y1, RPTOR, RRBP1, RRP8, RRP9, RSF1, RSL1D1, RSL24D1, RSPO3, RSRC2, RSRP1, RTN4, RTN4IP1, RTRAF, RTTN, RUNX1, RUNX1T1, RUSC2, RUSF1, RWDD3, RXYLT1, S100A10, S100A16, S100A4, S100P, SACS, SAMD8, SAMD9L, SAMHD1, SART3, SATB1, SAYSD1, SCAMP2, SCAMP5, SCARA5, SCCPDH, SCG2, SCRG1, SCRN1, SCRN3, SDCCAG8, SDF2, SDHD, SEC11A, SEC13, SEC22C, SEC24A, SEC24D, SEC31A, SEC61B, SEH1L, SELENON, SEMA3C, SEMA7A, SERINC3, SERP1, SERPINE1, SERPINE2, SERPINF1, SESN1, SESN3, SETBP1, SETD1A, SETD2, SETD7, SETDB1, SF3B1, SFI1, SFRP2, SFRP4, SFSWAP, SGMS1, SGO2, SGPL1, SH3D19, SH3PXD2A, SH3PXD2B, SHISA4, SIGMAR1, SIN3B, SIPA1L2, SIRT3, SIX2, SLC12A2, SLC16A1, SLC19A2, SLC20A1, SLC25A13, SLC25A28, SLC25A3, SLC25A36, SLC25A43, SLC25A46, SLC27A3, SLC30A1, SLC31A2, SLC35B3, SLC37A3, SLC38A9, SLC39A10, SLC39A8, SLC43A3, SLC44A1, SLC46A3, SLC7A6, SLC7A6OS, SLC9A3, SLIT2, SLMAP, SLPI, SMAD3, SMAD5, SMARCA1, SMARCD2, SMC5, SMCHD1, SMCO4, SMG1, SMIM10L1, SMIM20, SMIM30, SMN2, SMO, SMOC2, SNAI2, SNAP47, SND1, SNED1, SNRNP48, SNRPB, SNTB2, SNX29, SNX3, SNX4, SNX5, SNX9, SORCS2, SOS2, SOWAHC, SOX4, SOX5, SPAG9, SPARC, SPATA6, SPATS2, SPC24, SPECC1L, SPEF2, SPEN, SPESP1, SPG11, SPG21, SPON1, SPON2, SPOP, SPTLC3, SRD5A3, SRGAP2, SRGN, SRI, SRP19, SRP54, SRPX, SRSF10, SRSF11, SRSF4, SRSF6, SS18L2, SSBP2, SSH1, SSH2, SSR3, STAG1, STAMBP, STAT3, STAT6, STEAP1, STEAP2, STK17B, STK32C, STOM, STON1, STRADA, STRADB, STX12, STX3, STX8, STXBP5, SUGP2, SULF1, SULF2, SUMF1, SUMO1, SUN2, SUSD3, SUV39H2, SVEP1, SVIL, SWAP70, SYNCRIP, SYNE2, SZT2, TADA2A, TAF11, TAF12, TAF15, TAF1D, TAF6L, TAF7, TAGLN, TANC2, TAOK3, TAP2, TAS2R30, TATDN1, TBC1D13, TBC1D14, TBC1D16, TBC1D23, TBCE, TBCK, TBX15, TCAF1, TCEAL7, TCEAL9, TCF23, TCF4, TEFM, TENM4, TES, TET2, TEX30, TFDP2, TFE3, TFG, TFIP11, TFPT, TGFBR2, TGIF1, TGS1, THAP1, THBS2, THBS3, THEM4, THOC1, THOC2, THOC7, THRB, THUMPD2, THY1, TIAL1, TICAM2, TIMM50, TIMP1, TIMP3, TINAGL1, TLN1, TLR4, TM9SF4, TMED3, TMEM106C, TMEM11, TMEM119, TMEM131, TMEM135, TMEM138, TMEM140, TMEM14A, TMEM14C, TMEM167B, TMEM181, TMEM185A, TMEM185B, TMEM200A, TMEM218, TMEM237, TMEM243, TMEM248, TMEM263, TMEM43, TMEM45A, TMEM47, TMEM69, TMEM87B, TMF1, TMSB4X, TMT1A, TNC, TNFRSF11B, TNFRSF14, TNFSF10, TNFSF13B, TNFSF14, TNNT3, TOPBP1, TPGS2, TPRG1, TPT1, TRAF7, TRAM1L1, TRANK1, TRAPPC11, TRAPPC12, TRAPPC2B, TRAPPC3, TRIM38, TRIM66, TRIM73, TRIO, TRIOBP, TRIP12, TRMT10B, TRO, TRPC4AP, TRRAP, TRUB1, TSC22D1, TSC22D4, TSHZ1, TSHZ2, TSPAN11, TSPAN3, TSR1, TSR3, TTC14, TTC17, TTC27, TTC3, TTC39C, TTLL3, TTLL7, TTPAL, TUBGCP2, TULP4, TWIST1, TXNDC12, TXNIP, TXNRD1, TXNRD3, U2SURP, UACA, UBAP2L, UBE2A, UBE2D1, UBE2D3, UBE2G2, UBE2J1, UBE2L6, UBE2Q1, UBE2R2, UBE2V1, UBE3A, UBE3B, UBIAD1, UBQLN2, UBR2, UCHL3, UCK2, UGGT1, ULK3, UNC45A, UQCC4, UQCR11, UQCRB, UROS, USO1, USP1, USP11, USP34, USP48, USP53, USP6, USP8, UTP11, UTP14A, UTP20, UTP23, UTP3, VAMP7, VARS2, VAT1, VCAN, VDAC1, VEGFD, VGLL3, VIM, VIT, VMP1, VPS13C, VPS25, VPS26B, VPS35, VPS35L, VPS37A, VPS4B, VPS54, VTI1A, WASF1, WBP1L, WDFY2, WDFY3, WDR12, WDR17, WDR27, WDR3, WDR46, WDR48, WDR53, WDR7, WDR73, WDR75, WDR86, WIPF1, WIPF2, WIPI1, WT1, XPNPEP2, XPO4, XPOT, XRCC4, XRN2, YBEY, YBX1, YES1, YIPF5, YLPM1, YWHAB, YY1, YY2, ZBED8L, ZBTB1, ZBTB16, ZBTB17, ZBTB35, ZBTB38, ZBTB43, ZBTB6, ZBTB9, ZC3H7A, ZCCHC17, ZCCHC7, ZCCHC9, ZDHHC9, ZFAND1, ZFHX4, ZFP3, ZFP36, ZFYVE16, ZFYVE19, ZFYVE26, ZFYVE9, ZKSCAN4, ZKSCAN8, ZMYM1, ZMYM2, ZNF101, ZNF134, ZNF136, ZNF138, ZNF207, ZNF227, ZNF23, ZNF235, ZNF248, ZNF260, ZNF266, ZNF267, ZNF277, ZNF286A, ZNF302, ZNF320, ZNF334, ZNF33A, ZNF37A, ZNF394, ZNF416, ZNF426, ZNF43, ZNF430, ZNF431, ZNF436, ZNF438, ZNF445, ZNF454, ZNF469, ZNF480, ZNF484, ZNF486, ZNF490, ZNF493, ZNF501, ZNF506, ZNF519, ZNF521, ZNF526, ZNF532, ZNF544, ZNF549, ZNF558, ZNF583, ZNF593, ZNF594, ZNF599, ZNF619, ZNF627, ZNF638, ZNF644, ZNF672, ZNF692, ZNF697, ZNF704, ZNF718, ZNF721, ZNF75D, ZNF782, ZNF789, ZNF790, ZNF800, ZNF808, ZNF83, ZNF845, ZNF85, ZNF91, ZNF99, ZNHIT1, ZNRF3, ZSCAN30, ZSWIM1, ZZEF1
